Paper: PMC9075502
Gene lists read by software from the paper's tables and supplementary files (Rummagene). Names were converted to human gene symbols, whatever the organism studied; row order is not kept.

Column: crc-21-0022-s05.xlsx-Fig3_pathway_variants-Gene_refGene
Caption: to these pathways harboring mutations in at least one sample (Supplementary Tables S2 and **S4**)  Pathway Variants Mutations shown in Figures 3 and 4  Click here for additional data file
Genes (114): ADAM10 ADAM12 APH1A ATM BCL10 BCL2 BLNK BTK CAMK4 CARD10 CARD11 CBL CD14 CD22 CD40LG CD79A CHP2 CHUK CR2 CTBP1 CUL1 CXCL1 CXCL3 DLK1 DLL1 DLL3 DLL4 DNER DTX1 ENO1 EP300 ERC1 FKBP8 FOS FURIN HDAC1 HRAS ICAM1 IKBKB ITCH JAG2 JUN LAT LCK LNX1 LTBR LYN MAML1 MAML2 MAP3K1 MAP3K7 MAPK3 MEF2D MIB1 MYC MYD88 NCOR1 NCOR2 NEURL1 NFATC1 NFATC2 NFATC3 NFATC4 NFKB1 NFKBIE NOTCH1 NOTCH2 NOTCH3 NR4A1 NUMB NUP214 PIK3AP1 PIK3CD PIK3CG PIK3R1 PIK3R2 PIK3R3 PIK3R5 PIM1 PLAU PLCG1 PLCG2 PPP3CA PRKCB PRKCD PRKCE PRKCZ PSEN1 PTPN6 RAC3 RBPJ RBPJL RCAN1 SKP2 SOS2 SPEN TAB1 TICAM1 TIRAP TNFAIP3 TNFRSF11A TNFSF11 TRADD TRAF1 TRAF3 TRIM25 VAV1 VAV2 XPO1 YWHAB YWHAG YWHAZ YY1 ZAP70

Column: crc-21-0022-s03.xlsx-HCandMUTECT_variants_mutrate10g-Gene_refGene
Caption: 7 samples were retained for further investigation as driver genes (n = 74 genes; **Supplementary Table S2**)  Driver Gene mutations  Click here for additional data file
Genes (74): ACE ADGRD2 AHDC1 ALK ARID1A ATP2A3 BIRC6 BRINP2 CABIN1 CD93 CFTR CREBBP CSMD2 DNAH6 DNHD1 EML6 EP300 EXPH5 FIGN FMN1 FNDC1 FXR2 GAB2 GLI3 GXYLT1 HSF1 IGFN1 IGSF22 KIF1A KIF26A KRT18 KRTAP2-2 KRTAP2-4 LOXHD1 LRRK1 MN1 MPDZ MYBBP1A MYH14 MYH7B MYO18B MYO7B NACAD NOTCH3 NPC1L1 OTOF OTOG PIEZO1 PLIN4 PRMT8 PRRC2B PTPN3 RAI1 RAPGEF2 RHOA RYR2 SI SLC45A1 SLC4A1 SSC5D STARD9 TAL1 TBL1XR1 TNFAIP3 TNS1 TNS3 TPRN TRIOBP TSHZ1 UNC80 USP42 WDFY4 WDR89 ZNF469

Column: crc-21-0022-s07.xlsx-WT_vs_KD-Unnamed_0
Caption: upregulated in CABIN1 KD cells and 125 were downregulated in comparison to WT cells (**Supplementary Table S6**)  RNA expression in analyzed specimens  Click here for additional data file
Genes (206): ABHD8 ABRACL ACSS2 ADAT3 ADM AICDA ALDH1L2 ALDOC ANKEF1 ANKRD36B AP1S2 AQP3 ARHGEF3 ARL15 ARPP21 ASTL B3GNT7 BCL3 BHLHE40 BLVRB BNIP3L C15orf62 C1orf21 CA8 CABIN1 CARD19 CBS CBX2 CCDC102A CCL3 CCR7 CD1C CHD7 CHST11 CNR1 COX16 CREB3L1 CSF2RB CSKMT CSNK1E CSRNP1 CTH CTXN3 CYTIP DAD1 DHRS2 DUSP15 DUSP4 DUSP5 DYNC1I1 EDEM1 EFTUD2 EGR1 EGR2 ELL3 EVI2A FAM131C FAM222A FAM43A FAM78A FCMR FLNA FMOD FSD2 FURIN FYN GFPT1 GLUL GM2A GNB3 GNB4 GPR160 GUCA1A H2BC11 HAAO HCK HENMT1 HLA-DOB HLA-E HMGCR HNRNPLL HSPA1B HTR3A HVCN1 ICAM2 ICOSLG IDH1 IFI30 IFITM2 IFT54 IGF2R IL10 IL2RG IL4I1 INHBE ISG15 ISG20 ITGB7 KAT6B KCNMA1 KCNQ1 KCTD15 KIAA1217 KLF10 KLF6 KRT10 LGALS3 LONRF1 LTB LYSMD2 MBLAC2 MELTF MICAL1 MLLT11 MS4A1 MT1X NAB2 NCF4 NEU1 NR2F6 NRG4 NRN1 NRROS NUDT16 NUMBL OGDHL OR51E1 PALS1 PCBP3 PDE8A PDLIM1 PDXK PHACTR1 PIK3IP1 PIM3 PLA2G15 POU2F2 POU5F1 PPP1R15A PRR5 PTP4A3 PTPN22 PTPN7 QPCT RASAL3 RGS1 RGS3 RHOBTB2 RMI2 RTEL1 RUNX2 S100A10 S100A11 SEC14L1 SEMA7A SERINC4 SERPINH1 SERTAD4 SGK1 SLAMF7 SLC12A7 SLC1A3 SLC41A1 SLC46A1 SLIT1 SMIM14 SNAI2 SOCS1 SOX2 SPN SQSTM1 SYBU SYS1 TANGO2 TEC TFAP4 TGFBR2 TICAM2 TMEM145 TMEM200A TMEM71 TNFAIP2 TNFAIP3 TNFRSF10D TNFRSF12A TNFRSF13B TNFRSF14 TNFSF8 TOR4A TPM4 TPST1 TRAK2 TRIM8 TSPOAP1 TTC9 TTLL11 TUBA1A UPP1 USP28 WHAMM ZMIZ1 ZNF280D ZNF385A ZNF771 ZNF814 ZSWIM8

Column: crc-21-0022-s07.xlsx-WT_IgM_vs_KD_IgM-Unnamed_0
Caption: upregulated in CABIN1 KD cells and 125 were downregulated in comparison to WT cells (**Supplementary Table S6**)  RNA expression in analyzed specimens  Click here for additional data file
Genes (171): ABHD8 ACBD5 ACSS2 AICDA AIM2 ALDOC ALPK1 ANKEF1 AP1S2 AQP3 ARF3 ARHGEF3 ARID5B ARPP21 ASF1A ASTL BATF BATF3 BCL6 BLVRA BMP7 C1orf21 C9orf72 CA8 CABIN1 CARD19 CCR7 CD69 CHST2 COA7 CSNK1E CTAG2 CXCR4 DACT1 DHRS2 DIP2C DRAM1 DUSP15 DUSP5 DYNC1I1 EEF2K EFTUD2 ELL3 EPOP FAM131C FAM78A FAM89A FAS FMOD FOS FURIN FZD1 GADD45B GDPD5 GNB4 GNG10 GPER1 GPNMB GPR183 GRAMD1B GUCA1A HDAC9 HENMT1 HLA-E HMOX1 ICAM1 ICOSLG IFITM2 IL10 IL2RG IL4I1 IRF1 ISG15 ISG20 JAK3 JAM2 JUNB KAT6B KCNMA1 KCNQ1 KIAA1217 KIAA2013 KLF6 KRT10 LDLRAD4 LEF1 LENG9 LFNG LGALS3 LONRF1 LPP LRRC32 LTB LYSMD2 MAB21L3 MID1IP1 MPEG1 MREG MXD1 MYADM MYC NCF4 NEDD9 NEIL2 NLRC5 NR1D1 NRG4 NRN1 NUMBL PDLIM1 PHACTR1 PHEX PHLDA1 PLXNA2 PLXNC1 POU2F2 POU5F1 PRR5 PTHLH RASGEF1B RGCC RGS1 S100A10 S100A11 SAMD4A SBNO2 SEC14L1 SERINC2 SIX4 SLAMF7 SLC12A6 SLC1A3 SLC2A6 SLC41A1 SLC44A1 SLIT1 SMAD7 SMIM14 SOCS3 SOX2 SPRED2 SPRR2D STAT3 STX11 TANGO2 TEC TFAP4 TGIF1 TIFA TLR9 TMEM184B TMEM200A TMEM45A TMEM71 TMTC4 TNFAIP2 TP63 TRAF2 TRIB1 TSPOAP1 TUBA1A TUBB2A TUBB2B TYRO3 UNKL WHAMM ZC3H12D ZFP36 ZMIZ1 ZNF771 ZNF814
